Paper: PMC13571929
Gene lists read by software from the paper's tables and supplementary files (Rummagene). Names were converted to human gene symbols, whatever the organism studied; row order is not kept.

Column: mmc3.xlsx-univariate_auc_results-Supplementary_Table_S2_Ranked_summary_of_univariate_ROC_analysis_for_all_analytes
Genes (14): CA9, CCL2, CCL4, CXCL10, CXCL8, HGF, HMGB1, ICAM1, IL10, IL2, IL4, MIF, VCAM1, VEGFA
